Source: Rummagene, which extracts columns of genes from supplementary tables. Genes are given as human symbols even where the study used another organism, and not in the table's order.

Genes (5): NFKB1 PRKN NLRP3 NFE2L2 SIRT1
Column: 40001_2023_Article_1578.nxml-Table_1-Gene

Paper: PMC10799395
